Paper: PMC7785385
Gene lists read by software from the paper's tables and supplementary files (Rummagene). Names were converted to human gene symbols, whatever the organism studied; row order is not kept.

Column: CMMM2020-7397132.nxml--Gene
Caption: Cox analysis was conducted, and six genes were identified to develop the prognostic signature (**Table 3**)  The results of multivariate Cox analysisEGFRHSPB8PRKNCDKN2AFADDITGA3
Genes (6): CDKN2A, EGFR, FADD, HSPB8, ITGA3, PRKN
